Paper: PMC7986283 (part 1 of 2)
Gene lists read by software from the paper's tables and supplementary files (Rummagene). Names were converted to human gene symbols, whatever the organism studied; row order is not kept.

Column: 13148_2021_Article_1041.nxml--Genes; 13148_2021_1041_MOESM2_ESM.xlsx-Table_S10-Unnamed_11
Caption: previously reported that 2,622 CpG sites were differentially methylated in current versus never smokers [**1**]  Colocalization of smoking related eQTMs with eQTLsIL32PVALBC12orf75RBP5MGAT4BNDUFS5LOC284757ITGALBTBD11NTPCRANPEPRNF145ISG15WDR60FAM102APLD2B3GALT2CD300ATMEM51ACSM3|ERI2C21orf33
Genes (19): NTPCR, B3GALT2, PLD2, DYNC2I1, EEIG1, PVALB, ABTB3, TMEM51, MGAT4B, GATD3, ITGAL, NDUFS5, ISG15, ANPEP, RBP5, IL32, RNF145, CD300A, C12orf75

Column: 13148_2021_1041_MOESM2_ESM.xlsx-Table_S2-Unnamed_10
Caption: Heart Study (FHS). Clinical characteristics of the study sample are summarized in Additional file **2**  Additional file 2. Supplemental Tables
Genes (1928): CD8A, QNG1, PECR, TRMT112, ABHD12, LPCAT1, BACE2, TRPC1, HLA-DOB, ZBTB16, ITM2A, CDC14A, CLCN4, ADGRG3, NUAK2, PRKCB, NDC80, RTN1, KIAA1191, ZC2HC1A, PARL, GALNS, RNASET2, CUL2, PLD2, LARGE1, OR52K1, GCNT2, CCL28, HBS1L, PTH2R, CD79B, SLC5A11, WDR75, ENOSF1, ZFP30, PIGG, KRT72, PTPRJ, DCAF4, ZDHHC18, LSG1, IL6ST, TRERF1, ERAP2, ATXN7L3B, KCNJ1, UCP2, EBP, SEMA5A, CSTF2T, RNASE6, OLFM4, ADAR, NPDC1, PRSS23, GRB2, C9orf78, BMP6, SPART, EVI2A, EIF2B2, SPTLC2, VPS13C, NIPSNAP3B, TDRD9, SNX11, RETN, SKIC2, ING5, SLC60A2, THEMIS2, PLD1, PRKAB2, BTBD6, CLTB, ADD3, ABTB3, NLRC5, LRRC34, DYNC1LI1, PRDX5, SYNE2, TXNL4A, ABCF2, VKORC1L1, CYP1B1, TTF2, AUTS2, ZNF329, ZNF415, NTAN1, SHMT1, ZFAND2A, S100A12, ADK, ATP5IF1, EYA3, PCYOX1L, CCS, BLMH, XRRA1, DNAJA3, PNLDC1, PPFIBP1, IFIT1, SMC1A, CLEC4C, SREBF1, CHMP4B, SH3PXD2A, NUP107, PLA2G4C, GPRC5C, UGDH, JUP, TMEM45A, HEXIM1, UBQLN4, ZNF514, MAP3K7CL, ADAMTS6, LIPT1, ARL14EP, TYW2, NAA38, MAP3K5, TMEM272, OR3A2, OMD, RARS1, SCAP, RERE, TNFRSF1A, BIN2, NAA60, GPD2, CRLF3, MICB, ITGB7, NUP43, PIGW, NAGK, RABAC1, LST1, FZD6, TSGA10, PGGT1B, CTLA4, TBX21, NFXL1, C4BPB, ME3, CERS3, WDR6, FN3KRP, MSRB2, PAX5, TCF25, LMAN1, GABBR1, APBB2, NT5E, IFRD1, MB21D2, CMBL, EFHB, ACP1, RIF1, LDHA, CHMP7, SPATA6L, RDH13, FLYWCH1, ARHGAP19, PDCD1LG2, NECAP1, FEM1C, ZNF124, MINDY2, MARK3, IFNAR2, PNKD, SLC11A1, GOLGA3, MYRFL, AFAP1, ICA1L, CD22, CNDP2, VNN1, IFIT5, SNAPC1, APIP, IKZF2, YIF1B, HORMAD1, TBKBP1, TFB1M, MX1, TPK1, TGFBR3, S100B, SPATS2L, AXIN1, RMDN1, CCR2, GIT1, VAMP8, PLSCR1, RNF14, EXT2, UROS, CD226, KATNA1, NRDC, REEP4, BEND7, FADS2, TNFAIP6, TREM1, GPR15, ATP8B2, CD1C, XYLB, TMTC4, MYBPC3, LY6E, FHL3, PDE9A, ECHDC3, ARK2C, ACAD9, DAPK2, RUVBL2, QDPR, SMG5, GLIPR1L1, FCGR2B, TIMM13, MVP, AKAP11, IL23R, GGNBP2, SOX5, TAS2R14, COLQ, PVALB, NEDD1, PIK3C2A, B4GALT4, PSMD5, RPTOR, KYNU, TMEM164, ARHGEF35, PAG1, BCAT1, CLEC2A, GCH1, ZFAT, INPP5B, PPIL3, CD19, BAZ2B, CLPTM1, TAS2R19, CFAP251, LCN8, ACAP1, ZNF197, BAMBI, RASGRF1, LACTB, CEP192, WBP2NL, CLEC12A, ZNF234, GPRC5D, GTSF1, PLEKHA5, TUBB4A, CCR7, HOXA2, FAM216A, TMEM245, RNF144A, TRPM6, CORO1C, PRKCA, SEMA3C, FUCA1, ADGRG6, AHI1, KCNE1, RRP12, AKAP10, LAPTM5, MAP3K20, PSPC1, ELOVL2, IFI44, MICU3, SH3YL1, GZMA, HLA-DMB, CCR4, CCDC125, FAAH, WDR1, ECM2, LRRC8B, SSH2, ZNF528, DCHS1, PIK3IP1, SLAMF7, LRRC4, MSR1, FAM120B, MTHFR, BST2, MLH3, PLD6, ITLN1, TRIM22, ZNF593, LZTR1, FCRL1, SERPINB6, TSPAN32, AXIN2, RPAP3, CCNL1, PLEC, CCL5, USP53, SFXN4, TKTL1, CCT6A, GRIK1, PLSCR2, GFOD1, ZNF154, PDXK, LCLAT1, TUBGCP5, ARHGAP15, ATP13A4, CD79A, C1orf174, CFAP44, ELAPOR2, CWF19L1, TLR4, RNF6, NSUN4, NSMCE4A, NMRAL1, HMHB1, LPAR5, UBE3B, ABHD10, KCNMA1, SH3PXD2B, DNAJB5, PWP2, CD3G, DAP, TTC13, CHM, GLT1D1, COQ8A, EPB41L3, FAM114A2, RIN1, ARNT, CYBA, NAPRT, ZNF880, KLRD1, C4BPA, PYGB, CDK6, ZNF185, CA6, MADD, SLC22A16, LDLR, TMEM9, RPA2, MANEA, EPHX2, NFATC2, TTC39C, NLRP3, GBP5, U2AF1L4, CLNK, UTY, ERGIC1, DEPDC7, TUFM, ITGAL, AGA, KIAA0040, DSE, SRXN1, ECHDC1, ITPR1, STAMBPL1, FAM117B, PI3, IL7R, LILRA2, MBTPS1, PZP, JMY, TLE5, LPCAT2, LRPAP1, SLC9B2, SLAMF6, SNX19, SH3BP1, RPL14, HEATR3, CAT, NMUR1, RPS6KA5, LIX1, MAP2K5, CHI3L2, TACSTD2, TADA3, ECHDC2, ALMS1, PRSS21, TMEM87B, KIAA0513, CPSF2, RBBP8, PARP14, CD177, RPN1, ZNF501, RNF212, CRIM1, ABCC4, AMT, HYAL4, ALDH8A1, DCBLD2, SLC15A2, CD101, TANK, CD55, ZSCAN29, L3MBTL4, SLC25A13, CD200, EBF1, SLC7A8, ATAD5, SEC14L3, TCF19, SCGB3A2, TNFRSF13B, MGMT, NSD3, PLEKHO2, SENP7, RBPMS2, SMAD5, XPNPEP1, TAF1B, CERS4, PHEX, TAS2R50, C1GALT1, LMBR1L, AFF3, POLR1E, TPD52, SLC35D1, ELP2, LTBP3, CDC16, FCRL3, SERPINB9, DCXR, FCHO1, POC5, SH3RF1, NKG7, CREG1, TNNI3, ADAM17, REX1BD, F2RL1, NDUFA12, BLK, GALC, CDA, SLC4A10, PXYLP1, CA2, IFT88, GLIPR1, MMUT, ITM2C, HLCS, BAG6, DPYSL4, EPHA4, TAS2R10, EIF4E3, ADAM20, ADGRG1, LIMA1, H1-1, ITGA2, TLE1, ATP8B4, CRIP2, ZNF135, HDDC2, ASAH1, ERICH1, PANX1, MCCC1, PPIP5K2, SLC27A3, TIGD7, POFUT2, TNFRSF10C, CPT1A, VPS53, SLC25A24, NOC3L, ZNF83, P2RY10, PITRM1, COL5A2, MAML2, ARHGAP24, EML4, PLXDC2, CHSY1, FANK1, SEC22C, GUSB, VPS29, PLAGL1, CDKN1C, CETP, MGAT4B, TMC4, ARPC5, OR2L3, PTPRK, LPAR6, ZMAT2, IL1R2, SHOC1, TSPAN2, GPHN, IRF1, EPSTI1, KCNAB2, ENO1, PSMD13, LYZ, ABCA2, MYC, VPS26A, HEMK1, PRF1, COLGALT2, HHEX, YEATS4, PPDPF, BIN1, HP, ASGR2, SLC7A7, SGMS1, FBXL13, CCDC124, IL18RAP, PTPN22, SMIM8, GFM2, CHN1, NRG1, MAPK8, IKZF3, FCGBP, FAM3B, TUBB6, CX3CR1, IL4R, IQCN, TMEM45B, MRE11, DNAAF2, PLPP5, MTSS1, WDR41, DHRS12, PPIF, SESN1, PDE3B, ZDHHC13, TTC23, ZNF738, PARP15, WARS1, MAN1A1, IGFBP4, STK3, NECTIN2, HNRNPLL, ACACB, TTC12, TBC1D4, KLHL5, MTUS1, SRGN, TARBP1, PIEZO1, GIMAP2, LPIN2, TNFRSF10B, ABCD3, ATP23, PDE4A, HSPA1L, OSBPL10, PDZK1IP1, ZNF671, IDO1, DCUN1D2, AKIP1, SLC15A4, KIAA0319, FN3K, KLC1, DTX3L, CCDC47, KLHL3, RBP5, LILRA4, VPS36, RALGPS1, LAMC1, VSIG10, COX6B1, KIF5C, TRAF5, CCDC146, TKT, CHD1L, USP36, CEP63, TPM1, C12orf75, TPST1, NSG1, EIF2AK2, TK2, CCDC15, EPHB4, GLRX3, PIGN, TATDN2, CLEC9A, B3GALT6, L3HYPDH, C1QTNF7, CAMTA1, DENND6A, EPM2A, CISD1, UMPS, RBM46, CACNA2D3, NBN, CCDC82, PLCL1, ESYT2, PSMA4, LRGUK, SPNS1, SLAIN1, VLDLR, ACAD8, AFDN, ZDHHC4, SYNGR1, UGGT2, NVL, STK32C, CACHD1, SATB2, ACTR5, VPREB3, SLC19A2, THRA, CCSER2, COG4, ZNF304, KDM5A, ENTR1, AMDHD1, SLC44A5, PPL, GAA, PDCD7, MRPL54, SLC8B1, PRKG1, CRIPT, FBXW2, IFI27, CYP2U1, SEC31B, HIF1AN, APC, MED16, MPZL3, PPP1R11, TMEM106B, NUSAP1, SYTL2, BACH2, MAPKAPK3, STARD10, TAF7, ACSM1, PPARGC1A, BFSP1, FADD, TAPBPL, POP5, TAL1, ZFP82, CYP27A1, CD8B, VPS13A, PLCG2, TMEM204, CTSC, RNF185, ARHGEF10, STOM, STPG2, CMKLR1, SKAP2, CTSS, AP3B1, DIXDC1, KDM3A, TM2D2, AAMDC, SLC12A1, ARFGAP2, ORMDL3, IL2RB, ZNF793, CCDC126, OIP5, PSMG2, SEMA4B, CD244, ARFIP1, TNF, CD160, CNRIP1, DNAAF11, PRMT2, RIPK4, SERPINA1, STRADA, TRIM35, PDZD8, BMPR2, CLEC4D, HEBP2, CLEC12B, S100Z, ZCCHC7, PRDM4, RUNX1T1, MYOM2, CBS, MDM4, LILRA5, RASGRF2, SGIP1, CYB5R3, HUS1, CRCP, NOSIP, BLVRA, ENGASE, ARPC2, TSPAN6, SFRP2, PRDM2, HLA-DPA1, TOR1B, ADPRM, PKNOX1, TDRD1, NIBAN3, PYHIN1, MSH6, SUSD1, RASSF2, CD84, ELAPOR1, P2RY12, SFMBT1, BKGD, EPCIP, NADK2, AIM2, PASK, GFER, OAS3, SLF1, LSS, ACKR3, NCAM1, THBS3, ZNF160, HELLS, ST3GAL5, PTGR3, NOD2, ERN1, KANSL1, NDUFS5, NCOR1, DSC1, DNAJB6, JAGN1, ERI1, FGR, GFPT1, GSDMB, ATP6V0D1, TMEM252, ZNF347, FANCD2, PLN, OR6J1, DCAF10, CD200R1, ATP1B1, TMEM91, FIGNL1, FCER2, SLC22A15, DHCR24, CSNK2B, CPNE8, LRATD2, ANPEP, CTNNAL1, MGAT1, REV1, NARS2, CACNA2D2, PROK2, MDC1, NUP133, AKR1E2, DHRS3, TFRC, PRPF6, CYP4V2, LRP6, TEAD2, SERTAD3, AP2B1, DNAH7, PTER, SLC4A4, OAS1, LGALS1, U2AF1, TIGIT, AIF1, DBF4B, ZNF597, GATD3, CCNY, CYBRD1, PRDM1, ZFP90, AK5, CLK4, STX4, RALB, NDST1, CHRNA5, LYVE1, DDIAS, SCP2, ANK3, SLC9D1, BMAL1, BHLHE40, TTN, TCF7L2, OR1J1, ZFYVE19, DHX32, PDC, HLA-DQB2, SYT11, ALG13, NAA16, HNMT, APOA2, PTGR2, TTLL4, VIPR1, ADAMTS1, STIM1, ROGDI, CLEC4A, SLC4A8, ZNF502, ANXA3, CLEC11A, FAM76B, CENPK, RBM43, GCAT, S100A9, IVD, MLC1, AASS, FCRL2, LYSMD3, STRBP, NAP1L5, CASP7, GPR22, SQLE, ZNF493, RPS6KA2, CENPP, ATG7, SIRAL2, WSB1, USP39, THUMPD3, SCN9A, ZNF600, FST, NKX3-1, CPD, WFDC3, IFI44L, NT5DC3, WDR36, RAB3IP, PFKP, ARHGAP12, NEDD4, MEAF6, TMTC1, SUCO, FBN2, CSGALNACT1, CNOT9, RPL39L, RAB20, THUMPD1, EPHB1, EFCAB5, MED31, LYPLAL1, LAIR2, ACER3, ZNHIT3, CXXC5, LGALS12, TIMD4, ITGB1, OAS2, METTL18, KANSL2, ABCG1, CD247, B4GALNT3, GPR171, CPQ, CD248, EPS15, ARGLU1, TSHZ2, GSTT1, PLOD1, GRAMD1B, MPZL2, ATXN3, LRIG1, NDUFAF1, MYO7B, ZNF215, CD300LD, IQGAP2, PDE4D, ENTPD6, RGL1, PISD, IL32, NLN, RBIS, CTSB, TAS2R20, SYNM, SAMD12, EPHA1, AP3M2, PPFIA1, LY96, ZNF80, MAX, PDK4, FAM110A, RNF213, APBB1, ZFP1, PRKG2, DZIP3, PRMT6, IFIT2, ZNF132, RNF17, FLT1, PWP1, EOMES, RORC, SV2A, FCRL5, PRPF18, MOCS2, FGFR1, DDX43, ZNF107, EEF1AKMT2, ABLIM1, JAKMIP1, MEFV, GEN1, CCDC127, CBR1, TRABD, TIMM10, CRISP2, H2BC21, ZNF786, NUDT12, VAV2, PIGV, TPRG1L, LPCAT4, ARHGAP5, TRAPPC9, CCR1, MSC, CD3D, TM2D3, SSU72, CARD19, GDAP1, IFIT3, GALNT6, MRPL10, DCTN5, SCD5, BTLA, USP3, DUS2, UQCRC1, PDGFD, MAML3, DOP1A, TMEM51, MVB12B, LY6G5C, SLC25A1, RFWD3, SH2D1B, PTPN12, C3AR1, NCALD, TRIO, EFHD2, BLM, CYP4F12, GPX4, LAPTM4B, PDK1, UVSSA, P2RX1, ATL2, TMEM80, PPA1, PTTG1IP, CD300A, KLRG1, TCF7, SMIM19, SLC44A4, TDRKH, RAPGEF2, CLDND1, PMS1, ADARB2, CAMKK2, ASNS, XKR3, LILRA6, ANXA2R, PHF11, CASS4, RFTN1, EML3, ADGRG7, MCM6, SEC61A2, NEBL, KLRB1, ANKRD34B, SYCE1, IFT56, IFT57, SCRN1, CIPC, OLIG1, ABHD11, IFITM2, ORAI2, ZNF138, POLR3K, LRRN3, KRT1, TRAT1, CPED1, RNF166, RGS9, MTMR2, ZNF211, CFD, KCNE3, FBXW8, IGF2BP2, ZNF641, MCHR1, EXOSC3, AOAH, BTN3A2, CDC7, NHERF1, CXCL5, TBC1D1, OR1N1, ANXA11, SLAMF1, PDZD4, ARHGAP25, MYO1B, SLC37A3, GET1, ASCL2, ANKMY1, GSTP1, TES, PCNX1, TNNT3, TAS2R13, PARP9, TUBB, PEX6, GSTM3, IQGAP1, YWHAB, SRR, ARMC1, SRA1, SERINC5, KPNA1, TP53I3, CD2AP, RAB38, HMGN4, KY, TLR1, IL12RB1, ULK4, UBA7, SLC4A1, C2CD5, PANK2, DRC8, KCNN4, DSC2, NAAA, GUCY2C, SIGLEC10, DSP, KANK1, ABCA6, PRXL2A, SIRT1, CDK2AP1, NEO1, EBLN2, TOGARAM1, TCEA3, PRORP, PARP1, FBXO3, GZMK, POLR2L, MYOM1, SIRPB2, PTK2B, ENDOU, CD5, PTGDR, DHX57, ZNF614, CD14, PAFAH1B2, B3GALT2, PPP5C, HIP1, IL33R, FRAT1, L1TD1, GATAD2A, ANXA1, CCDC88A, MAPK14, MPPE1, ADGRB3, GIMAP4, SELENOK, MLEC, SLC16A3, TAP1, CEP104, EPB41L2, TLR10, SATB1, SEMA4A, PGM5, MSH2, FBXO42, UBE2I, MAP7D1, MPHOSPH6, NNT, MAPK3, ELMO1, UBR1, RCBTB1, IRF8, TLR3, PDCD6IP, KCNK17, CLHC1, SEC13, NOG, MAN1B1, CCDC141, CPVL, TXNDC12, ZNF586, PDHX, PCGF3, CATSPERT, WSB2, VWA5A, MAP3K9, CD27, RAPGEF1, SPOCK2, BICD2, TMEM14C, FHIP2A, SAMD3, CTC1, STAM, CDK14, CD4, CHN2, CD1E, SPATA20, TSPAN33, MYOT, ZNF92, RCAN3, GP6, NPRL3, HIBADH, CNN2, SPAG1, METTL22, TXK, MRPL21, TTC38, KBTBD2, RAVER2, CACNA2D4, GOLPH3L, ALDH2, SLC5A4, TACC3, OR52K2, GPR183, TYMS, TNFSF8, SEC23B, FCRLA, MINPP1, HAL, DUSP16, ZNF718, APBA2, CRTAM, IL1R1, ITPR2, IL7, EEIG1, TOM1L2, PRDM5, PSEN1, TFDP2, ANKDD1A, NMRK1, TEX9, TRIT1, PRKD3, CXCR5, PHGDH, SETMAR, PTP4A2, F2R, PARP12, TNFAIP8, CDCA7L, ANGPTL2, CLOCK, CFL2, ABCC1, CFL1, RAPGEFL1, RETSAT, GAL3ST4, FARP2, PFN2, ASB13, DLG5, CD180, IFITM1, OSBPL1A, SLC12A6, CHI3L1, RWDD2B, RNF182, RCVRN, CA8, PTPN7, SLC67A2, IGF1R, MAL, ZNF544, GLYATL2, TAP2, MLXIP, PPP2R5A, NUP210L, CACNA1E, CD6, DOCK10, CARD11, NCR3, CD2, IRF7, RIPOR1, ADCK1, IFI30, TOX, FRA10AC1, TCF4, SMCO4, ETV7, HLA-DPB1, SLC5A6, TSPAN13, TMT1A, LRRFIP1, DMXL2, TOB1, KIF16B, CD28, ZNF281, TFPT, ADAM12, IRF6, PHKB, ZNF471, P2RY14, KLHL11, IQCB1, VSTM1, SUPT20H, SHKBP1, SOAT1, OFD1, DAPK1, CCT2, ABCB4, SGCB, SLC6A12, LTA4H, NAA25, FPR2, RSU1, CDH1, RHOH, ERLIN1, IL6R, NAA10, MEI1, MRPL43, MARS2, ADAM23, RTKN2, FLCN, ZNF683, PPP2R1B, SDHA, GTF2A2, B3GNT2, PCDHGC3, UPK1B, PDE1B, SHTN1, HSPBAP1, SLC1A5, NCAPG2, ANXA5, CCSAP, THBS1, JAK2, LCMT2, SENP6, ASPN, PSMG1, PIK3C3, SIDT2, LPAR1, MORN3, ENTPD1, ZNF607, BARD1, SOCS2, GIMAP1, ZNF589, ZNF664, TMEM9B, FLNB, TSPYL5, PADI2, PRDM8, CLN8, SPTBN1, CIITA, CYB5R2, EIF1AY, GTPBP10, CTSK, MS4A1, PATJ, SIPA1L2, LBH, ALKBH4, RIGI, NSFL1C, STT3A, NRN1, GRHPR, RETREG1, CD72, ZNF418, LRRC27, IKBIP, OR1N2, SRP72, GALNT1, ADSS2, ZZEF1, GNG7, ANXA4, OR2AK2, HCK, C5, H1-0, RORA, PIK3R3, RPA1, ZNF461, ABRACL, LAIR1, TNNT1, CD48, ADORA2B, DCP2, ENC1, ADGRG5, LGALS2, MDGA1, RNF24, MFN1, ZNF677, BLTP3A, CPA5, RPL8, STX2, TMPRSS11D, TSBP1, NIPAL2, ABCC5, ROR1, KCNJ15, GGCX, CYCS, CEP15, FCER1G, SPATA22, RIC3, HTATIP2, TRAK1, PCM1, PDPR, CEP19, LOXHD1, NAXD, CUBN, SLC17A3, TMOD2, DNAJC18, VPS28, MYO1D, PILRB, LRRC7, MYBPH, TADA2A, HERC5, MRPL28, ENPP2, AGO2, CTSH, PLEKHA1, RPP14, POC1B, GPR160, FAM151B, SELL, SYK, ARRB2, ZYX, OR2L2, TCTN2, HLTF, LY86, KLRF1, DPPA4, OSBPL6, STYXL1, MCOLN2, GLIS3, DTD1, ISG15, ZNF577, VAMP5, RABEPK, TESPA1, PXK, SLC45A4, CEACAM21, MYO15B, LGSN, PLAAT3, ANKRD28, SLCO3A1, P2RX7, NSL1, DHRS9, SAXO6, NCSTN, VRK3, LDHC, GRINA, HOXB2, ABI3, ZNF200, PKP4, KRT23, DHX58, ISOC1, IFI16, AFG2B, FHIT, TAS2R41, MAP10, STAB1, MKRN3, FZD5, ZNF208, GAS7, RAD51C, TGFBR1, KCTD10, TLR7, HOXA1, TMEM176A, BLNK, CEP43, PCSK7, BMF, ABRAXAS1, RNF168, ADARB1, APOBEC3H, CST7, LRRIQ3, STK10, YJU2B, EIF2AK3, MERTK, ZNF84, CDK10, PARP8, LDLRAP1, FAAH2, POLI, GMDS, RNF145, WWP2, DNMT3A, KIF13A, RANBP17, GGTA1, LILRB2, DR1, CFAP161, DYNC2I1, THNSL2, FCGR3B, TNNC2, BMP8A, LEP, TCP11L1, UPP1, CAMTA2, OSCAR, NOL9, PPP4R4, TSPAN3, ZG16B, SDF4, CARMIL1, THBD, C20orf96, PRRC2A, ATP10A, FAM50A, FGFR2, CDK7, KALRN, CRISPLD2, LYG2, CLIC3, FOLR3, MS4A6A, LGALS3BP, LARS1, SERPINB10, PYROXD2, AIMP2, GLI1, WDR27, HERC6, FRAT2, STK33, IGFBP3, SMC1B, ZFAND4, NUDT1, PSMB8, SPICE1, RSRC1, SNX32, SNX16, PJA2, CAPN1, MYO6, GBP4, CEP85, TMEM171, PDP1, KLKB1, ABCA7, CLEC4F, ANKEF1, RAB11FIP4, CKAP2, CD93, CLDND2, YTHDC2, SIRT5, LIAT1, NECAP2, PPIL4, ZNF385D, MAPK9, ADAM32, RUFY1, C2, CPEB4, DDIT4, ZNF532, POMT1, RPL28, CLN6, JMJD6, FUT7, NDN, GNA12, TNFSF10, INSIG1, LAMB2, LARP4B, CCR6, FCRL6, FLVCR1, POFUT3, CDH2, HLA-F, PRKD2, DEF6, BAIAP3, APMAP, ASPH, CLSTN3, CASP3, GGPS1, PPFIBP2, EBPL, TMBIM1, APOD, C9orf72, MTIF2, CRELD2, CNR2, ABTB2, GOLM1, TJP2, MED6, PSD4, HENMT1, NTPCR, ENTPD3, KIAA0930, SETD4, SDK2, ITGAD, CCDC169, ERAP1, ENPEP, PAQR6, LRRC25, MAB21L3, CHAF1A, NT5C2, BSG, SNAP29, EZR, SCAPER, ADAM19, ECH1, TCIRG1, ACOX1, PHACTR2, TRDMT1, GCNT4, PEBP1, CREB3L2, TNFSF14, FAS, POLR1B, SLC28A2, SLFN5, RUBCNL, CABP5, GLIPR1L2, DNTTIP1, GNLY, ZFP28, PTP4A3, LTBR, WDR91, NEB, PLXDC1, CLTCL1, HOOK1, KIF3A, SLC67A1, SLC26A5, HECTD2, CAPN2, CEP128, B3GALNT2, PLB1, PADI4, TRMO, MED19, TRIM27, MPPED2, TMEM258, NRP1, IMPA2, NRBP1, PLEKHH2, GPX7, COL19A1, PAM, SRPK1, CALHM2, CNR1, CANT1, TMEM209, DDX60, CXorf38, ITPR3, ZNF44, ST6GALNAC3, SNX18, PRDX6, ATP10D, PGAP6, DGKA, SLC44A2, DDHD2, ILKAP, SLC38A4, NME8, CMPK2, ZNF75A, SVBP, ATP9B, CR2, ELP3, TTC39B, KPNA5, CDKL1, PLEK, TRAF3IP3, RBM6, PRUNE2, OASL, GRAMD1A, DIP2A, DXO, HERPUD1, KIF1B, ZNF266, C11orf21, GRIK4, CDK5R1, SPP1, DIDO1, VNN2, FOXP1, CTSW, ACSL5, WHRN, IL18R1, CD151, LRRC47, PPP2R2B, HLA-DRA, MED21, GNRHR, OGN, TRIM26, GATA3, SLC9A2, INPP4B, PI16, GAB2, PAPSS1, CAPG, BTN2A2, LRRFIP2, MTERF2, HDGFL3, TPI1, MAK, OGDH, MRI1, ANKRD55, SETD9, COPS3, GALNT7, REPS1, MAP2K6

Column: 13148_2021_1041_MOESM2_ESM.xlsx-Table_S3-Unnamed_10
Caption: Heart Study (FHS). Clinical characteristics of the study sample are summarized in Additional file **2**  Additional file 2. Supplemental Tables
Genes (1281): IFIT2, AOAH, IL1B, RFX2, CD244, IQCF1, XAF1, LPAR6, PLAG1, SQLE, TTC39C, CIITA, TCEA3, HCK, RPIA, FFAR2, MYO1E, SESN3, PSMD13, MAP4, TP53INP2, BACH2, SERPING1, DUS2, MYB, LIX1, ZDHHC18, TMCC3, ANGPT1, SOS2, WDR26, RAB11FIP1, ALDH1A1, WNT16, MIMS2, SSPN, SPG11, MALT1, ST8SIA1, CD300LF, DACT1, PSME3, ADARB1, STAB1, TAS2R40, SYF2, CD84, MS4A2, LARGE1, SLCO3A1, ZNF418, ABHD5, CRIP1, PFKFB3, TMEM63A, DDHD2, PRF1, VPREB3, NPAT, GSTK1, JAK3, ITGA5, POFUT3, NEFL, CDK2AP1, SLC2A5, APBA2, ZFAND2A, MAP3K20, ASAH1, CD1C, TECPR2, SLC44A5, S100A10, NR3C2, DDX43, HAVCR2, PHTF1, PXYLP1, FOCAD, ABCA5, GLIS3, UPP1, NLRC5, ABLIM1, NOG, OR1N2, DNAJA4, RNF213, HDGF, FIG4, CD160, GFOD1, TRAFD1, ARHGAP44, RNASET2, USP6NL, UROS, TREM1, TJP2, FCRL3, SIGLEC1, ZNF185, HLA-F, SHOC1, NCAM1, SNX22, KCNJ2, DCAF12, IL18R1, SLC4A4, USP25, TCF7L2, GBP4, DPCD, ALG13, PAM, FCRL6, L3MBTL4, USP28, GPR15, CKAP2, UACA, PPM1L, MDFIC, ANXA3, CCL2, TRIM2, AGPAT5, PLEKHG7, CCDC88A, CLTB, ACO1, HNRNPLL, ZNF208, TALDO1, SPTAN1, SQOR, GZMA, NUB1, SEMA5A, SCAP, ELOVL4, TEAD2, GDE1, LINGO2, SERPINB6, ZNF738, SPTSSB, STAT2, AUTS2, ZFP90, B4GALT5, AFF3, PSMB8, SEMA6B, OR4D11, MLXIP, GUSB, TSHZ2, PKP4, DRAP1, LCN2, JUP, OSBPL10, BANP, CASP7, DICER1, TMEM156, LMO7, SLAMF1, EPG5, CUL1, GLB1L2, LRRC8C, APBB1, ITGB1, NCOR1, BLVRB, VPS41, RADX, NMI, PLAAT4, RNF10, ICAM3, XRN2, PNPT1, TASL, SFXN1, CXCR5, PRKAB2, HK1, CMPK2, DSC2, ZEB2, IGF1R, GPM6A, TXLNB, TLR5, ADAM12, VCAN, GIMAP4, ADAM23, GIMAP2, RXFP2, SLC6A9, VAMP5, SORL1, DHX58, CHMP7, BACE2, BHLHE40, XK, OPTN, ADAM28, GPRC5B, TNFAIP6, DYSF, CD28, GABRB2, IRF8, TAS2R50, TMEM200A, ADPRM, DGKG, CAMTA1, NUP210L, THBS3, CD180, CD24, TESPA1, ZNF718, PFKP, NIBAN3, KREMEN1, MAF, SORT1, ZC3HAV1, CD1E, RGS18, OR1J1, EPB42, GGA2, CTDSP2, CLTC, FECH, DHRS9, MCTP2, ITPR1, TAF1L, ITM2C, TRIM27, BMF, CPT1A, PLPP5, TRIM26, STRBP, CCL5, ERF, CD27, XKRX, RIBC2, SH3YL1, FGL2, IFIH1, ELAPOR2, DYNLT1, VRK1, ARRB2, BATF2, ADIPOR1, PIKFYVE, PDGFRB, MYO6, PIK3AP1, MCOLN2, NEO1, LEPROTL1, SLC14A1, NEB, VNN1, HSF2, NMUR1, ESYT2, PDK4, TBL1X, CTNNAL1, GEN1, TBC1D4, PDCD1LG2, FANK1, CCDC141, FEZ1, IQGAP1, ENPP4, PDPR, DUSP16, NT5E, CREB3L2, LPCAT1, PDE4D, SETX, CYP27A1, ADK, UBL3, PYGL, RGL1, STXBP3, NPC2, RPS6KA5, PLSCR1, OSBPL3, CX3CR1, ADAR, LAMP3, TRIM38, TDRD7, CD93, IPO4, NOD2, DENND5B, SLC16A10, MYO1D, CACNA1E, LRRN3, TPST1, SLC4A10, MR1, OSBP2, ZNF493, CAPN2, PPM1K, EIF3L, KCNMA1, SP100, TENT5C, HLA-DOB, GNLY, LGR6, KLF10, GPRC5D, CD79B, PTTG1, SWAP70, EIF3B, ABCC5, AP3M2, TRPM6, PLCB1, TNFSF13B, REC8, TBX21, PIM1, RAB36, TIGIT, DLG5, TAP2, TRIM23, ACOT9, TAS2R14, SESN1, PAWR, RUBCN, BRWD1, NPC1, RNF144A, GLT1D1, TMPRSS11D, ITGAL, SNX2, RBM6, SHISA5, CD8A, ERICH1, HBD, TGFBR3, CIRSR, PSMA4, TNFRSF13B, CD79A, CMTR1, LILRA4, CDK6, ST3GAL4, MANSC1, HLA-DOA, DSP, VKORC1L1, OR52K2, SIPA1L2, GID8, PARP9, EPB41L3, PCTP, GCNT1, SAMD3, ZNF438, FBXO9, TMEM123, MAP4K1, AK5, TCTN1, ABTB3, PARP12, KLHL3, CD3G, AFDN, GRIK1, ANGPTL1, BCL11A, CD3D, ETV7, EPB41L2, PCGF3, PROK2, ASNS, DDX60, ARK2C, ABCA10, TLR10, SERINC5, SGMS1, RAB30, PIP4K2A, CEMIP2, PATJ, CCNY, STAU1, CRTAM, MB21D2, PDE7A, ANK1, PACSIN2, MARK3, SRPK2, DTX3L, PLAGL2, CAMK2N1, CD72, IL23R, WNK1, MAP3K4, PERP, HDAC9, EPHB2, SPRY1, PATL1, MYO1B, PCK2, GK5, AGTPBP1, LY6E, JAK2, TIAM1, CR2, SLC37A3, TNFSF10, ABCA1, BCLAF1, PIP5K1B, ST3GAL5, GPR155, ERN1, IGFBP7, TOR1B, CDCA7L, CD40, ME1, TUFM, CUBN, NHS, NFIX, MOV10, PSME1, MTSS1, HBP1, PTPN22, ADAMTS1, ATP10D, MICAL2, IFIT5, PNP, LILRA1, KLRB1, SORCS3, GATA1, NTAN1, COBLL1, ADGRE1, MPZL1, RGS9, ABCA7, SUCO, PASK, CD248, IL1RAP, ULK4, PGAP1, NARF, AIM2, ASPH, USP46, SATB1, PID1, C1GALT1, RASA2, AQP3, BRI3, KRT23, TCF4, SYNE2, TSPAN13, IRF7, GCLC, RAD51C, CYP1B1, IFI35, PDGFD, HIPK3, PLXDC1, NCALD, ADGRG1, GNAO1, AKAP10, TMEM184B, PDE3B, FLYWCH1, CACNB4, UNC93B1, RAP2A, C4BPA, UTY, CEACAM1, INPP4B, CBLB, NKG7, DDI1, ATP10A, ZNF502, PHACTR2, WASF2, PPIP5K2, IL1R1, BMPR2, MAP3K7CL, NCR3, CCR6, ZNF266, SASH1, CMAS, PPP2R2B, AKR1E2, ANKRD55, RAPH1, ZRANB1, KIF5C, METTL9, SLAMF7, LDLR, OGFRL1, EPS15, HLA-DRA, PML, ENPP3, NFIA, CPPED1, IFI16, ATP8B4, LAMC1, EPS15L1, AAMDC, MSRB2, PLXDC2, AKAP12, CD40LG, PLAC8, ABCB4, ARAP2, WARS1, PCNX1, DDB1, STAT4, NUCB2, PIK3IP1, FLOT2, PRDX6, ARHGEF12, GATA2, FCRL1, KDM4B, CASS4, CAMK4, POLB, ZNF318, UGT8, TTLL4, NRP1, IL2RB, RCBTB1, GNA12, IRF1, HIVEP2, PLBD1, PHF11, KNTC1, SLC7A8, PGAP6, MYOF, DCAF10, SLC25A37, GADD45B, GNAQ, WEE1, MAPK3, SGK1, CCSER1, BEND2, VCPIP1, ANKFY1, IKZF2, SEL1L3, SLC5A4, SLC44A4, CACNA2D2, PKN2, TMEM268, CNN2, KANSL1, IFITM1, PRR13, PRR5L, SP110, MAPK1, TCF7, ATP6V1A, OAS2, GID4, TAP1, MMP8, ZCCHC13, CPSF7, TYMS, MPZL3, KLRF1, SOX5, BLK, H1-0, TLE1, CDC34, LRRC7, PRKCA, DGKA, LGALS3BP, HEATR5A, GPR183, FAAH2, EIF1AY, ZNF350, ASGR2, HEMGN, FNBP1L, GNPTAB, XRN1, ACVR2A, CCND2, CCR7, PTPN7, SATB2, KATNAL1, DCAF6, COL19A1, TOX, ADGRG5, TBC1D14, NPAS2, DNMBP, HERC6, MSR1, RORA, AGFG2, GRAP2, RORC, FMO3, FHIT, TSPAN18, EZR, IL4R, SIDT2, IL32, GOLGA3, SIGLEC6, ATP2B1, TAFA2, MAF1, NETO1, MROH9, CYLD, LCP2, TKTL1, CACHD1, ABI3, IFIT1, SCAPER, NOSIP, ICOS, PMAIP1, SCARB2, FBXO39, KCNH8, IFI44L, CPA3, FAM117B, GSTT1, HLA-DPB1, LRRC17, GYG1, APOL3, BEND7, ANKRD22, WDFY4, LY86, ZNF683, TXK, RETREG1, P2RY14, TTC38, KLK1, SLC1A5, POU2AF1, AFF1, HERC5, CD19, EPHA1, CD8B, POLR1D, DSC1, MAPK14, NBN, FCER1G, GZMK, NCOA7, GNAI1, KHDRBS2, TIMM13, LDB2, NFATC2, SESTD1, BIRC3, EDAR, CEACAM8, BANK1, GALNT14, SEMA4A, IL11RA, MOB3A, CD1A, PPFIBP1, ARHGAP35, UBE2L6, RANBP17, ZNF385D, CST7, NME8, GCNT4, SPOPL, RUBCNL, STYK1, PTGER2, CLNK, KCNIP2, HOOK1, IFI44, KAT2B, MICB, ABCG1, RGS2, KLF12, TRIM56, PRKAG2, NLRP12, AOC2, IRF2, GBP5, IRF4, AGO2, CD300A, DEPDC5, PXK, RAPGEF2, BSG, SCRN1, STAP1, PTPRJ, ATP2B4, MAML2, TRIM22, PTPRB, BACE1, PRKG1, PDE9A, ITK, PLCL1, NAGK, EIF2AK2, ZDHHC21, SLC7A5, HRH4, COLQ, MAN1A1, CD200, TBCEL, TNS1, B3GALT2, STAMBPL1, EPHA4, TANGO2, AKR1C3, ATP8A1, KMT5B, HAL, GNG7, FAM20B, PRDM1, ALPL, BFSP1, KCNJ15, SOX3, GFUS, PGM2L1, TAS2R20, SAMD9L, QRSL1, NTNG2, BST2, STK39, IFIT3, ZNF154, ZFP28, PIK3R3, NTN4, TRAPPC14, AMPD2, C1orf21, OTOF, HAGH, ABCA9, RIOK3, THBD, RASGRF1, SMAD5, OAS3, MAK, CTSW, SLC44A2, FCRL2, PPME1, TACSTD2, TCP11L2, DOCK5, UBA7, GNB4, KLRG1, ZNF329, RHOC, IL33R, APOL6, UBQLN4, PHEX, CNTNAP1, PSMB10, NLRC4, IL10RA, CA6, IMPA2, REL, COLGALT2, P2RY10, MYADM, EDA, CASP10, F2R, LRCH1, RASGRF2, CD200R1, F5, SLC12A6, USB1, RIOK2, TGM2, ZBP1, PLEKHA5, TIFA, IRS2, TSPAN15, BTN2A2, HIPK2, C2, PPP1R15A, SMARCA1, MLLT3, RNASE6, APIP, UBE2O, SYNE1, ARHGAP32, IL6ST, INPP5F, PHTF2, GPD2, OAS1, RASSF2, CXXC5, ALPK1, BLVRA, GRINA, IL7R, GPCPD1, SLCO4C1, MYLIP, IL1R2, MYD88, CD247, GAA, GAL3ST4, ARHGAP24, PPP1R16B, JAKMIP1, XKR3, SERPINB9, SEC11C, NIPSNAP3B, WDFY1, TESC, SH2D1B, EOMES, PDE8A, STOM, SLC15A2, TNIP3, NCR1, CD38, RASGEF1B, OASL, GPRIN3, SAT1, ABHD2, IDO1, PRKD2, PZP, ADRB2, FBXO6, CTSB, SRPK1, NECTIN3, RICTOR, IRF9, PITPNM2, SLC43A2, TMX4, AAK1, SLC38A5, PAX5, SECTM1, DNAJC3, RUNX2, CTLA4, CDH1, PTPN13, XRRA1, AFAP1, ATAD5, SND1, APOL1, RDH13, MAL, IFITM2, TSBP1, BCL6, PI16, NEDD4L, TRIO, ST6GALNAC3, ANK3, PRSS21, FCRL5, KLRD1, GATA3, ZNF138, E2F5, TRAPPC9, MYL4, KLF8, AGPAT3, ZMIZ1, PHLDB2, EBF1, MYBPC3, PCSK5, FGFR2, ABCB1, CD80, RTP4, PLSCR2, SERPINB1, PELI2, SKAP2, IFT57, FUCA1, IFT38, EIF2AK1, HSH2D, UBE2J1, PARP14, MICU3, CYSLTR1, SELENBP1, MGAT5, SLAMF6, GPR174, ARRB1, CD74, CCR1, SLC4A8, NRG1, FAM174A, CMKLR1, SYTL2, SLFN5, TRIM21, RPGR, WWP2, CDC42EP2, TRAF5, PSME4, FRMD3, MEX3C, CD2, CNKSR2, SPATS2L, SFMBT1, STARD4, IGF2BP2, MS4A1, UBE2H, FOXP1, PCDH9, LIMK2, LTB, CACNA2D3, IL2RA, SLC31A2, PRICKLE1, LDLRAP1, GRM3, GTPBP1, C9orf78, KPNB1, SAMD9, FLNB, GNAL, RTKN2, NRCAM, NAPRT, LRP6, FAM111A, PRDM5, MX1, TRHDE, ISG15, SDC2, ITGAM, CEP43, IFI27, MSMO1, AHR, GPT2, DHRS3, ZER1, DPEP3, POLH, PAG1, PARP11, FAT4, CCR4, PYHIN1, TDRD9, IKZF3, CASP1, TMEM260, FMOD, NID1, CDCA7, CCNG2, PHKB, SIAH2, CELSR1, AKT1, CHN1, BCL2, TUBB, EVI5, BIRC5, ATP8B2, GNRHR, DIP2B, PISD, PTPRK, SYT11, HLF, CCNDBP1, CLDND1, PANK3, STPG2, RAP1GDS1, CD274, PRSS23, PTGDS, TSPAN5, SLC4A7, FBXL13, CCNJL, ROR1, EPHX2, IL1RN, PPP4R1, UBE3B, MAD2L1BP, ADARB2, KANK2, CXCR3, MAOA, TXNL4A, RRM2B, MYC, ANO5, TIMD4, CLIC5, ITPR2, BNC2, ARRDC3, CPD, TBC1D22B, SCML1, TNFAIP3, SSBP2, JADE3, C12orf75, WDR1, MXI1, TIMM10, OR1N1, IFT56, MVB12B, SPECC1, MYOM2, PTGS2, DIP2A, ST14, APOL2, CDK14, PDK1, KCTD10, GCH1, RIGI, TLE3, KCNN4, CLC, B4GALT4, CHD1L, DOCK4, CDC16, NLRP1, KIT, SCN3A, TPD52, LYRM4, RHOBTB2, APOD, ABCA6, BCL2L1, PPP4R4, HYCC1, PLEK2, GPHN, ZNF107, DSE, GPR171, AGPAT4, DDIT4, IRAG2, STAM, EPHB1, JAZF1, CORO2B, HLA-DPA1, SH2D1A, EIF2AK3, TAX1BP1, OR6J1, EPSTI1, ABCD2, GPR162, TENT5A, LDHB, PLEKHO1, CD22, CLIC3, ASCC2, RBCK1, FLT3, ACVR1, TSPAN3, ABCA13, SRBD1, FCRLA, FCER2, BTN3A2, NAA16, ACTN1, SLC8B1, MAP2K6, PINK1, RCAN3, AREL1, SNX20, MCM5, KIF21A, ZNF514, MLC1, AP1S3, DMTN, PTGDR, GRAMD1B, SELL, GMPR, PDE4B, FPR3, KPNA1, IL7, MEF2C, TRAT1, CLDND2, CASP5, ABHD3, FMR1, CD226, E2F2, CDC14A, ZNF197, SPAG9, CHI3L1, FAM111B, NPRL3, SENP7, PLCG2, SHMT1, BLNK, ADAMTS6, TBXAS1, PRMT2, CSF2RB, KRT72, EZH2, SLC4A1, ALAS2, CDK19, CD44, HDC, ZNF684, CLEC4E, TBKBP1, GALNT1, BTLA, RBFOX2, PEX6, CRLF3, CENPC, SIRPA, XPO7, EEIG1, FN3K

Column: 13148_2021_1041_MOESM2_ESM.xlsx-Table_S4-Unnamed_3
Caption: Heart Study (FHS). Clinical characteristics of the study sample are summarized in Additional file **2**  Additional file 2. Supplemental Tables
Genes (489): CA2, PYGB, ZYX, KLRD1, SLC67A1, SREBF1, TAGLN, RETREG1, TMEM176A, SHMT1, TUBB2A, PISD, PRF1, PTTG1IP, NT5DC3, CDKL1, TCFL5, ITGAX, BAIAP3, KRT73, CYP4V2, UTS2, LGALS3BP, SIRAL2, YEATS4, TAPBPL, IFI44L, ADSS2, RAD51C, AKAP10, MED16, NME1, IRF8, TFPT, CAPN1, H4C8, MYOM2, PF4V1, KCNN4, RPL13, RSU1, CTLA4, EEIG1, LAP3, DHRS12, GMDS, CCR3, KRT23, GIMAP4, LRRN3, OAS1, PWP1, ME3, ABHD11, FADS1, NDN, VSTM1, LCLAT1, CLEC4F, SLC20A1, CPNE1, FAM120B, FHIT, CD151, PIK3IP1, BIN1, CCL5, ISG15, ATP23, WDR6, CD5, CHSY1, FUT7, PILRB, DISC1, SYCE1, NSG1, HADHA, TEAD2, GSTM3, CPVL, TSPAN32, ACACB, BLVRA, HP, CDKN1C, CDC14A, NFXL1, ANAPC13, DHX58, TDRD9, ZNF155, CLDND2, POLR1H, TMEM140, TUBB, CRELD2, GPX4, CDA, VWF, LY6G5C, PHACTR2, MCCC1, NMUR1, EOMES, LGALS2, CPSF1, ITGB1, HEATR6, RPL14, DNAAF11, HTATIP2, UBE3C, SEMA4A, HLA-F, PGAP6, ANPEP, PLAAT3, PSD4, NKG7, AGAP1, QSOX1, CNDP2, AIM2, ABCA6, RBPMS2, PPIE, CIDEB, NCALD, NMRAL1, ERO1A, KLRB1, CISD1, ELAPOR1, LYG1, CYP27A1, PFKP, ESPN, TACSTD2, SLC49A4, ITIH4, FXYD5, DUSP22, NAPRT, PRSS23, WARS1, KLHDC4, UBE2I, GM2A, IL32, RNASET2, CDC16, MDC1, AXIN1, UBA7, S100P, FUCA1, SLC7A6, FCER1G, ACAP1, CMPK2, COL18A1, GNG7, ISG20, ZNF589, ECHDC3, SLC22A4, PVALB, RPS6KA2, SLC22A5, CENPK, MSH3, TK2, PDXK, ANKMY1, RHD, TIMM10, H1-0, PEX6, SCP2, SSU72, EXOC3, LAIR2, EPSTI1, KLRG1, MPZL2, DSTN, DSE, TMTC1, ACAD9, CX3CR1, HDDC2, ITM2A, ADGRG1, HLA-DRB5, PITRM1, LBH, MGST3, LYZ, LCN8, NLRC5, ZNF333, APOBEC3G, EPHB4, NT5C3B, TMEM51, CD6, HLA-DPB1, STT3A, CD248, CCS, MAN2C1, ABHD10, SPON2, TAGLN2, CD8B, LTA4H, AFAP1, GPR146, AKTIP, TMEM176B, CBS, COLQ, GPX7, FAN1, C3AR1, U2AF1L4, GLB1L, TPST1, LPCAT1, MTMR10, P2RX1, FCRL6, PPFIA1, NAAA, DIP2A, PRDX5, PLA2G4C, MGMT, ZFP82, CD160, IL18RAP, PASK, LIPA, YWHAH, CTSW, RTN1, RAPGEFL1, TKTL1, EML3, VPS28, ZFAND2A, DHRS9, CD300A, ZBTB16, IL2RB, NDUFS5, SLC25A29, CPEB4, MRPL21, ABTB3, BBS2, CMBL, PAQR6, CEP63, ORMDL3, PAM, CD9, TMEM45B, SPAG1, LGALS1, TUFM, SHTN1, ASPRV1, CSTB, IDO1, GOLGA8B, DGKA, TRMT112, NCSTN, S100A13, MVB12B, CEP104, SCAP, CD27, CRIP2, EBPL, PSMB9, CLEC11A, CBLN3, PLIN2, CYBRD1, CD8A, SVBP, ESYT2, TLR7, ANKDD1A, PDE1B, CLEC4C, SYTL2, NUP43, SH2D1B, ZNF544, SLC22A16, CTNNA1, ACTA2, CD247, FEZ2, RABAC1, MUC20, UVSSA, CHCHD2, ABCC5, YJU2B, CLN6, SMAD5, UCKL1, UAP1L1, GZMB, AFG2B, ABI3, HEBP2, RAB34, ZNF256, FCRL3, PTPN7, PTPRN2, POLR3K, CHKB, DPYSL4, NRG1, PI16, ATP6V0D1, ARK2C, ASNSD1, RETN, CFD, CXCL5, BTLA, CWF19L1, BEX1, GRINA, ATP5IF1, HMGN4, ARPC5, TM6SF1, CNN2, PPA1, PLEKHO2, ASGR2, GTSF1, DCXR, INSIG1, GAA, CCDC32, CSGALNACT1, TMEM80, NCAPG2, CDK5R1, SEMA4G, KIF16B, OLFM4, CRISPLD2, TNNC2, COX6B1, PLP2, CST7, MPPE1, PRMT2, XPNPEP1, BTNL3, GATAD2A, TNF, TREM1, KLRC1, AUTS2, GSTT1, C4BPA, DDT, SLC16A3, DNAJB6, GSDMB, FAAH, PLOD1, ABCA7, HSPBAP1, GNLY, NAGK, CIPC, LPIN2, SERPINB6, CMTM8, POLR2L, ACCS, CD2, SNX19, SKAP2, ZFP90, ANKRD55, NCR3, MSC, LY86, FAM110A, CYB5R3, CD84, ZNF470, PHGDH, ATP8B4, STYXL1, CASP3, RNPEP, FBN2, ZNF185, AGA, STARD10, MYBPH, CRIPT, FN3KRP, GSTM1, ABCG1, TPK1, PDZD4, GZMK, FDFT1, LAIR1, GSTM4, CIB1, RSAD2, FLCN, SERPINE2, HEBP1, PPFIBP2, RRP12, CISH, PTER, ENOSF1, ERICH1, DNAJC15, BARD1, VAMP8, CLEC12A, HOXB2, DCTN5, HLA-DPA1, CD37, FHL3, STAT1, ZNF671, ERAP2, KRT72, PPM1F, FCGR3A, SIDT2, MRPL43, RUFY1, ZNF683, NSFL1C, LIPT1, TNFSF12, CLIC3, SPATA20, HIP1, VASH1, SPP1, SULT1A1, TIGIT, LACTB, CPT1B, ORMDL1, ZNF429, NSUN4, CCNL1, UCP2, BSCL2, BTN3A1, SMG5, SYNJ2, RPL8, OAS2, ITPR3, SERPINA1, TRIM27, ECHDC2, PPP2R3C, ADARB2, GPR183, FAM24B, MT1A, PRSS21
